Paper: PMC3234243
Gene lists read by software from the paper's tables and supplementary files (Rummagene). Names were converted to human gene symbols, whatever the organism studied; row order is not kept.

Column: pone.0027931.pdf-0-Unnamed_1
Genes (9): IFIT1, IL6, EIF2AK2, CXCL10, CCL4, GAPDH, TNF, CXCL2, ISG15
